Paper: PMC7820628
Source: Rummagene, which extracts columns of genes from supplementary tables. Genes are given as human symbols even where the study used another organism, and not in the table's order.

Column: mmc2.xlsx-Supplementary_Table_2-Unnamed_1
Caption: this framework, we calculated TOA scores for each of the 380 fine-mapped T2D signals (**Table S1**)  Table S1. Tables S1–S5
Genes (104): ACE ACSL1 ADCY5 ANKH ANKRD55 AP3S2 ARL15 ATP1B2 BCAR1 BCL2 BOP1 BPTF CCND2 CDKAL1 CDKN1B CELF1 CEP68 CMIP CPQ CRHR2 CRY2 DSTYK DTNB EP300 ETS1 FAM234A FARSA FBXL13 FTO GCK GLI2 HAUS6 HMG20A HMGA1 HNF1A HNF4A HSD17B12 HTT IFT38 IGF2BP2 INS-IGF2 INSR IRS2 ITGA1 ITPR2 JADE2 JAZF1 KCNQ1 KIF9 KSR2 MACF1 MAP2K5 MAP2K7 MAP3K11 MARK3 MINDY1 MNX1 MPHOSPH9 NEUROG3 NF1 NFAT5 NOTCH2 NRXN3 PAM PCGF3 PDHX PIK3R1 PLEKHA1 POC5 PRC1 PROX1 PSMD6 PTEN PTGFRN PTPN9 PTPRS QKI RALY RBM6 RBMS1 RELN RFT1 RREB1 SLC22A3 SLC7A7 SPG7 SRGAP2 ST6GAL1 TCEA2 TCF12 TCF4 TCF7L2 THADA TLCD3B TM6SF2 TP53INP1 UBAP2 USP3 WDR11 ZBTB46 ZC3H4 ZMIZ1 ZNF664 ZZEF1

Column: mmc2.xlsx-Supplementary_Table_4-Unnamed_6
Caption: this framework, we calculated TOA scores for each of the 380 fine-mapped T2D signals (**Table S1**)  Table S1. Tables S1–S5
Genes (166): ACACA ACTR8 ADAMTS10 ADCY5 AIFM2 AKAP3 ALKBH5 ANGPTL4 ANK1 APOBEC2 ART5 ATG4C ATRAID BAG1 BCL2 BCL3 BICDL2 BLVRA BSN C11orf21 C3orf70 CACNA2D2 CAMK1D CCND2 CCSAP CD101 CD209 CD320 CDC37L1 CDKN1C CISH CLASRP CLDN6 CRACR2A CUL7 CUL9 CYB561D2 DCLRE1A DDX21 DDX47 DGKB DOCK3 DOCK7 DRC3 DUSP14 DYRK4 EIF3M ENHO ERCC2 ETV5 EVI5L EXOC3L2 FAM124A FGFR3 FGFRL1 FNDC4 FOXA3 GALNT8 GCK GCKR GCSH GINS4 GIPR GPRC5D GPX1 GTPBP2 HACD2 HKDC1 HMSD HSD17B2 HSP90AB1 HYAL3 IFT38 IGF2BP2 IGSF23 INHBB JAK2 KANK3 KCNA1 KCNA6 KIF24 KIFBP KRTCAP3 L1TD1 LASP1 LRRC8E MACROH2A2 MAP2K7 MAP3K13 MARK4 MCOLN1 MON1A MSANTD1 MST1 MTNR1B MXD4 MYCN MYO15A NAA60 NDUFA9 NICN1 NKX6-3 NLRC3 NRBP1 NUDT2 NUP133 PAM16 PARP11 PARP14 PDPK1 PEX6 PLCG2 PLEKHA8 PLEKHO1 POLD2 PPIA PPM1G PPP2R5D PREB PRMT8 PTGFRN PTK7 RAI1 RASD1 RASSF1 RBKS RBM5 RNF187 RPS6 RRP36 SEMA3F SEMA5B SERPINE3 SFRP1 SIX5 SLX4 SMCO4 SNX17 SPATA31G1 SPATA31H1 SPON2 SPRED1 SRCIN1 ST6GAL1 SUPV3L1 SYT8 TBC1D3 TIGAR TLE1 TMED4 TMEM129 TNIP2 TOM1L2 TOP3A TRAP1 TRAPPC5 TSPAN15 TSSC4 TTBK1 UBAP2 UBE2R2 URB2 WNT6 ZNF200 ZNF227 ZNF513

Column: mmc2.xlsx-Supplementary_Table_5-Supplementary_Table_5_Tissue_classified_signals_where_the_lead_SNP_was_a_significant_eQTL_in_an_assigned_tissue
Caption: this framework, we calculated TOA scores for each of the 380 fine-mapped T2D signals (**Table S1**)  Table S1. Tables S1–S5
Genes (28): ADCY5 ATP2A1 BOP1 BPTF CCND2 CEBPB CELF1 CEP68 EP300 FAM234A FARSA FBXL13 HNF1A IFT38 IGF2BP2 KSR2 MAP3K11 MTNR1B NFAT5 PLEKHA1 PTPN9 RFT1 SLC22A3 TCEA2 THADA UBAP2 ZBTB46 ZMIZ1
